Paper: PMC3371359
Source: Rummagene, which extracts columns of genes from supplementary tables. Genes are given as human symbols even where the study used another organism, and not in the table's order.

Column: v1.xml-TABLE_2-ReportedGene_s
Genes (13): PDLIM5, CTBP2, TNRC6B, PKHD1, THADA, EHBP1, KLK3, ITGA6, TET2, MSMB, JAZF1, NKX3-1, SLC22A3
